Gene lists read by software from the paper's tables and supplementary files (Rummagene). Names were converted to human gene symbols, whatever the organism studied; row order is not kept.

Genes (7): AIF1, CARTPT, EOMES, FSTL4, GFAP, OPN4, RBPMS
Column: 41598_2020_71460_MOESM1_ESM.docx-0-Supplemental_Table_1_Primary_Antibody_Information
Caption: on an embedding mold, with retinal sections cut from superior-dorsal to inferior-ventral (Supplemental Fig. **1**)  Supplementary Information

Paper: PMC7566630
